Paper: PMC7059823
Source: Rummagene, which extracts columns of genes from supplementary tables. Genes are given as human symbols even where the study used another organism, and not in the table's order.

Column: JBM4-4-e10335-s001.docx-0-Gene
Caption: limited our analysis to 51 known Mendelian disease genes implicated in BMD (Supplementary Table **S2**)  Supplemental Table S1. Recurrent variants in low BMD or high BMD groups. This table shows recurrent rare variants identified in low BMD or high BMD group. Pp‐value is produced by applying the Fisher's exact test when comparing to the ExAC database. Supplemental Table S2. Genes implicated in low or high bone density were examined for the burden of rare variants. Fifty‐one51 genes known for being associated with low or high BMD were examined for whether any harbors higher mutation burden for rare variants than expected using Fisher'’s exact test. The burden tests were performed on low BMD samples or high BMD samples compared to controls separately. Statistical test results for three AR OI and low BMD genes: P3H1, SPARC and BMP1 were not shown as there were no rare variants found in these genes in either low or high BMD group or controls. Supplemental Table S3. WNT1 shows nominal significance for association with low BMD. We found a nominal association of rare variants in WNT1 in the low BMD group (SKAT pp = 0.0149). The table represents these rare variants in WNT1 in the low BMD group  Click here for additional data file
Genes (7): COL5A2, LRP5, P3H1, SERPINF1, SERPINH1, TNFSF11, WNT1

Column: JBM4-4-e10335-s001.docx-1-Unnamed_0
Genes (48): ALPL, AMER1, ANKH, B4GALT7, CA2, CLCN7, COL1A1, COL1A2, COL3A1, COL5A1, COL5A2, CREB3L1, CRTAP, CTSK, FAM20C, FBN1, FERMT3, FGFR3, FKBP10, IFITM5, IKBKG, LEMD3, LRP5, NHERF1, OSTM1, P3H1, PLOD2, PLOD3, PLS3, PPIB, SERPINF1, SERPINH1, SLC29A3, SLC34A1, SLC39A13, SNX10, SOST, SP7, TAPT1, TCIRG1, TGFB1, TMEM38B, TNFRSF11A, TNFRSF11B, TNFSF11, TRPV4, TYROBP, WNT1
